Paper: PMC3963845
Gene lists read by software from the paper's tables and supplementary files (Rummagene). Names were converted to human gene symbols, whatever the organism studied; row order is not kept.

Column: pone.0090861.pdf-0-Gene_Symbol
Genes (5): G6PD, AKR1B1, ATP5PO, PTGS2, AKR1C3
